Gene lists read by software from the paper's tables and supplementary files (Rummagene). Names were converted to human gene symbols, whatever the organism studied; row order is not kept.

Genes (13): ABCC10 COL1A1 EZH2 GALE HABP4 HMGA1 HMGA2 KDM3A KISS1 KLK6 RAC1 TET3 THBS1
Column: fonc-13-1253191.nxml--Direct_target
Caption: to chemotherapeutic drugs to varying degrees. The mechanism of Let-7i is complex and detailed. **Table 1**  Summary of the Let-7i mechanismTHBS1DownregulateATG10, ATG16L1HABP4KISS1Aurora BCOL1A1ABCC10SOX17, GREB1KLK6ERK signaling pathwayAktGALEERK3RAC1KDM3AXISTTET3HMGA1HMGA2EZH2

Paper: PMC10565035
